Paper: PMC12304916
Gene lists read by software from the paper's tables and supplementary files (Rummagene). Names were converted to human gene symbols, whatever the organism studied; row order is not kept.

Column: mmc2.xlsx-Table_S1-Unnamed_0
Genes (7): AMBRA1, ARHGAP1, ATG13, FGFR3, FOXK2, PEX16, PHF21A
